Gene lists read by software from the paper's tables and supplementary files (Rummagene). Names were converted to human gene symbols, whatever the organism studied; row order is not kept.

Genes (19): ABCA7, ADGRF4, BIN1, CASS4, CHRNA2, CLU, CR1, FERMT2, INPP5D, MS4A6A, PICALM, PTK2B, SLC24A4, SORL1, SPI1, TMEM259, TRIP4, TSPOAP1, ZCWPW1
Column: ACN3-6-456.nxml--Gene
Caption: subject in our GERAD sample using effect sizes as reported in the Desikan et al.**1**  APOE variants and the 31 SNPs and, their closest genes, log hazard ratio estimates used for PHS construction in Desikan et al.10 and their odds ratio estimates as in Lambert et al.6APOECR1BIN1INPP5DHLA‐DRB5HLA‐DQB1GPR115BC043356ZCWPW1AL833583PTK2BCHRNA2CLUCR595071SPI1MS4A6APICALMSORL1FERMT2SLC24A4abPartsTRIP4BZRAP1C19orf6ABCA7CASS4

Paper: PMC6414493
